Gene lists read by software from the paper's tables and supplementary files (Rummagene). Names were converted to human gene symbols, whatever the organism studied; row order is not kept.

Genes (2311): A2ML1, AAMDC, AARS1, ABCA13, ABCA3, ABCB6, ABCC3, ABCD1, ABCD3, ABCE1, ABCF1, ABCF2, ABHD17C, ABHD2, ABITRAM, ABL2, ABTB1, ACAD8, ACAP1, ACAT1, ACCS, ACIN1, ACLY, ACO1, ACOX3, ACP2, ACP5, ACSF2, ACSL4, ACSL5, ACSS1, ACSS3, ACTA2, ACTB, ACTG1, ACTL6A, ACTN1, ACTN4, ACTR1A, ACTR2, ACTR3, ACVRL1, ACYP2, ADAM28, ADAM9, ADAMTS1, ADAMTS10, ADAMTS2, ADAMTSL4, ADAP2, ADCK2, ADIPOQ, ADIPOR1, ADIRF, ADPRH, ADPRS, AGBL4, AGBL5, AGFG1, AGPAT1, AIF1, AK4, AKIRIN2, ALAS1, ALCAM, ALDH16A1, ALDH18A1, ALDH1A1, ALDH1L2, ALDH2, ALDH3A1, ALDH3A2, ALDH3B1, ALDOA, ALDOC, ALKBH5, AMD1, AMDHD2, AMPD2, ANAPC7, ANKRD11, ANKRD13B, ANKRD16, ANKRD33, ANKRD34B, ANKRD37, ANKRD44, ANKRD52, ANLN, ANXA3, ANXA5, ANXA6, AP1S1, AP2A2, AP2B1, AP2M1, APBA1, APBB1IP, APH1B, APLP2, APOBEC3H, APOE, APOO, APP, APPL2, AQP9, ARAP3, ARF1, ARF4, ARF6, ARG2, ARHGAP15, ARHGAP17, ARHGAP18, ARHGAP24, ARHGAP31, ARHGAP39, ARHGAP45, ARHGDIA, ARHGEF40, ARID5A, ARL2BP, ARL5C, ARL6IP5, ARL8A, ARMC10, ARPC2, ARPC4, ARPC5, ARSA, ARV1, ASCL4, ASF1A, ASL, ASPA, ASPHD2, ASS1, ATAD1, ATF3, ATG4D, ATL2, ATOSB, ATP11A, ATP1A1, ATP1B3, ATP2A2, ATP2C1, ATP6V0E2, ATP6V1B2, ATP6V1E1, AUH, AURKC, AZIN1, AZU1, B2M, B3GNT2, B4GALNT1, B4GALT6, BACE2, BAG1, BAG3, BAK1, BATF, BATF3, BBS7, BCAR3, BCL11A, BCL11B, BCL2, BCL2L1, BCL2L13, BCL7C, BCR, BECN1, BEX3, BFSP2, BHLHE40, BHLHE41, BHMT2, BIN1, BIRC5, BLK, BLM, BLNK, BLOC1S1, BLOC1S2, BLTP3B, BLVRB, BLZF1, BMAL2, BMF, BMP1, BNIP3, BORCS8, BPHL, BPNT1, BRCA1, BRD3, BRF1, BTBD10, BTBD19, BTBD6, BTBD8, BTF3, BTK, BUB1, BUB1B, BYSL, BZW1, BZW2, C1GALT1C1, C1QTNF12, C1QTNF6, C1RL, C1orf35, C1orf54, C2orf80, C3AR1, C5AR1, C8G, CA2, CA4, CA5B, CABYR, CACNA1D, CACNB1, CALCOCO1, CALHM2, CALML5, CALR, CAMK2D, CAMK4, CAP1, CAPN2, CAPN3, CAPRIN2, CAPZB, CARD11, CARMIL2, CARS2, CASP10, CASP4, CASTOR2, CAT, CAV1, CAV2, CBFA2T3, CBFB, CBLB, CBR3, CCBE1, CCDC107, CCDC12, CCDC122, CCDC134, CCDC152, CCDC174, CCDC25, CCDC32, CCDC47, CCDC69, CCDC88B, CCL11, CCL14, CCL2, CCL26, CCL3, CCL8, CCM2, CCN1, CCNB1, CCND1, CCNDBP1, CCNE1, CCNE2, CCNF, CCNG1, CCNY, CCR1, CCR5, CCR6, CCT6A, CCT7, CCT8, CD14, CD151, CD19, CD2, CD22, CD27, CD276, CD28, CD300H, CD300LB, CD36, CD3D, CD3E, CD3G, CD40, CD48, CD5, CD52, CD6, CD70, CD79A, CD80, CD81, CD82, CD86, CD8A, CD99L2, CDC25C, CDC42, CDC42EP2, CDC42EP3, CDC45, CDC50A, CDC6, CDC73, CDCA5, CDCA7L, CDCA8, CDH1, CDIPT, CDK2AP1, CDK6, CDKL3, CDKN2B, CDKN2C, CEBPB, CEBPD, CEBPE, CELSR2, CEMIP, CEMIP2, CENATAC, CENPA, CENPI, CENPK, CENPN, CENPU, CENPV, CEP164, CEP170, CEP19, CEP43, CEP55, CEP72, CEP83, CERS2, CERS4, CERS6, CFAP206, CFL1, CGGBP1, CHCHD3, CHDH, CHKA, CHKB, CHMP1A, CHST11, CHST15, CHSY1, CIART, CIB3, CIITA, CIPC, CIRSR, CITED4, CKAP2, CKAP4, CKB, CLCC1, CLCN4, CLDN14, CLDN7, CLEC11A, CLEC1A, CLEC4D, CLIC4, CLMB, CLPX, CLTC, CMBL, CMC1, CNNM4, CNOT8, CNPPD1, CNR2, CNTN1, CNTROB, COA4, COA8, COBLL1, COMMD5, COP1, COPB2, COPG1, COPS7B, COPZ1, COQ10B, COQ2, COQ3, COQ8A, COQ9, CORO1C, COX16, COX6C, COXFA4, CPPED1, CPQ, CPSF2, CPT1A, CPVL, CR2, CREB3L2, CREB5, CREBL2, CRELD1, CRELD2, CRISP3, CRYBG2, CRYZ, CSGALNACT1, CSKMT, CSNK1A1, CSNK1G2, CST3, CST7, CTBP2, CTDSP2, CTHRC1, CTNNAL1, CTNNB1, CTPS1, CTSL, CTSS, CTSW, CTTNBP2NL, CUL9, CXCL1, CXCL8, CXCR3, CXCR4, CYB561A3, CYB561D2, CYB5R1, CYB5R3, CYBC1, CYCS, CYGB, CYP20A1, CYP2J2, CYP2S1, CYSLTR1, CYSTM1, CYTH4, CYTIP, CZIB, DAAM1, DAB2, DAG1, DAGLA, DALRD3, DAPK1, DAPL1, DARS1, DBNDD2, DBP, DCAF8, DCBLD1, DCPH1, DCSTAMP, DCTN6, DCUN1D4, DDA1, DDB1, DDIAS, DDIT4, DDOST, DDX18, DDX19B, DDX47, DDX54, DEFB1, DEGS1, DENND1B, DENND2A, DENND4C, DERL1, DFFA, DGKE, DGKG, DHDDS, DHDH, DHRS3, DHRS7, DHRS9, DHX15, DIABLO, DIAPH1, DIPK1A, DLAT, DLEC1, DLGAP4, DLL1, DLST, DMAC1, DMAC2L, DMAP1, DNAI4, DNAJA2, DNAJA3, DNAJB13, DNAJC3, DNASE1L3, DNASE2, DNER, DNPH1, DOCK4, DOCK8, DOCK9, DOK1, DOK2, DOK6, DPP3, DPYSL2, DRC1, DST, DSTN, DTNA, DTNB, DTNBP1, DTWD1, DTX2, DTX3, DUSP1, DUSP10, DUSP14, DUSP22, DUSP5, DUSP6, DUSP7, DYNC1I2, DYNC1LI1, DYNC1LI2, DYNC2I2, DYRK1B, DYRK2, DZIP1, E2F1, E2F5, EAF1, EAF2, ECH1, ECHDC3, ECI2, ECT2, EDEM1, EDIL3, EDNRB, EEA1, EEF1A1, EEF1A2, EEF1B2, EEF1D, EEF1G, EEIG2, EFHD2, EFNB1, EGLN2, EHD4, EHMT2, EIF1AX, EIF2AK3, EIF2B1, EIF3D, EIF3E, EIF3F, EIF3G, EIF3J, EIF3K, EIF3L, EIF3M, EIF4A2, EIF4B, EIF4E, EIF4G1, EIF4G2, EIF4H, EIF5, ELANE, ELK3, ELMO1, ELOB, ELOVL1, ELOVL5, EMB, EMC1, EMC4, EMC7, EMCN, EMD, EMP1, ENDOD1, ENG, ENO1, ENOPH1, ENPP2, ENTPD2, ENTPD4, ENTPD5, EOMES, EPB41, EPHA2, EPHA4, EPHX1, EPN1, EPOP, EPRS1, ERAP2, ERCC6L, ERGIC1, ERI1, ERO1A, ESCO2, ESM1, ESYT1, ESYT2, ESYT3, ETF1, ETFB, ETHE1, ETNK2, ETNPPL, ETS2, ETV1, ETV5, EVL, EXD3, EXOSC4, EXPH5, EXT1, EXTL3, EZH1, F11R, F13A1, F2RL1, FABP7, FAH, FAM110A, FAM111B, FAM149A, FAM171B, FAM174A, FAM181B, FAM193B, FAM20A, FAM20C, FAM219A, FAM222A, FAM234A, FAM234B, FAM50B, FAM78A, FAM89A, FANCD2, FAR2, FARS2, FARSB, FAU, FAXDC2, FBL, FBP1, FBRSL1, FBXL20, FBXO32, FBXO9, FBXW5, FCER1G, FCER2, FCMR, FCRLA, FDX1, FEM1C, FEN1, FERMT3, FGF12, FGF7, FGFRL1, FGGY, FHL2, FHL3, FHOD1, FHOD3, FILIP1L, FKBP14, FKBP3, FKBP9, FKBPL, FLII, FLNA, FLNB, FLOT1, FLT3, FMNL3, FMO5, FNDC3A, FNDC4, FNDC5, FOLH1, FOSL1, FOSL2, FOXO1, FOXO4, FRMD4A, FRY, FTSJ3, FURIN, FUT7, FXR1, FXYD6, FZD5, GAA, GAB1, GABARAPL2, GADD45G, GALNT10, GALNT2, GALNT3, GALNT6, GAMT, GANAB, GAPDH, GAREM2, GARS1, GART, GAS2L1, GCH1, GCLM, GDAP2, GDI1, GDPD1, GDPGP1, GEMIN7, GFI1, GFOD2, GFPT1, GFPT2, GGA1, GHITM, GIGYF1, GINS2, GIT1, GJC1, GLA, GLB1, GLB1L, GLDC, GLIPR1, GLIPR2, GLOD4, GMDS, GMPPB, GMPR2, GNA12, GNA13, GNA15, GNAI1, GNAI2, GNAS, GNB1, GNG11, GNL3L, GNPNAT1, GNS, GOLGA7B, GOLPH3L, GOLT1B, GON7, GOT1, GOT2, GPA33, GPANK1, GPAT3, GPATCH11, GPD1L, GPI, GPM6B, GPNMB, GPR132, GPR137B, GPR156, GPR162, GPR34, GPR84, GPR88, GPX8, GRAMD1A, GRB10, GRINA, GRSF1, GRWD1, GSN, GSPT1, GUSB, GZMK, H2AJ, H2BC5, H3-3B, H6PD, HABP4, HACD1, HACD4, HASPIN, HBEGF, HBP1, HCAR1, HCLS1, HCST, HDAC1, HDAC11, HDAC3, HDLBP, HECA, HES1, HEXB, HGH1, HHEX, HIF1A, HIGD1A, HILPDA, HINT2, HIP1, HIP1R, HIRA, HIVEP3, HK1, HK2, HLA-DMA, HLA-DOA, HLA-DOB, HMGCL, HMMR, HMOX1, HMOX2, HNRNPK, HOMER1, HPF1, HPGDS, HPRT1, HPS1, HPS3, HPSE, HRH2, HROB, HS3ST1, HSCB, HSD11B1, HSD17B11, HSD17B14, HSDL2, HSF4, HSP90AA1, HSP90B1, HSPA13, HSPA5, HSPA9, HSPBAP1, HSPD1, HSPH1, HTR7, HTRA1, HTRA2, HUS1, HVCN1, HYDIN, HYI, HYOU1, IAH1, IARS1, ICAM1, ICAM3, ICMT, ICOS, ID2, ID3, IDE, IDH3A, IDNK, IFNGR1, IFRD2, IFT172, IFT27, IFT81, IFTAP, IGF1, IGF1R, IGF2BP2, IGFBP6, IKBIP, IKZF3, IL13RA1, IL16, IL17RB, IL17RC, IL18BP, IL1R2, IL2RB, IL4R, ILKAP, IMMT, IMP3, IMPA2, IMPDH1, ING2, INPP1, INPP4B, INPP5A, INPP5D, INPP5K, INSR, INSYN2A, INTS10, IP6K2, IPO4, IQCE, IQGAP1, IQGAP2, IQSEC1, IRAK2, IRF2BP2, IRF2BPL, IRF4, IRF8, ISCU, ISM2, ITGA5, ITGA9, ITGAE, ITGAX, ITGB1, ITGB3, ITGB7, ITK, ITM2B, ITM2C, ITPKC, ITPR1, ITPRID2, ITPRIPL1, JADE2, JAG1, JAK2, JAM2, JAM3, JAML, JCAD, JCHAIN, JDP2, JMJD4, JMJD6, JOSD2, JPT2, JSRP1, JUNB, JUND, JUP, KANK1, KANK3, KARS1, KATNBL1, KBTBD2, KCNA3, KCNAB2, KCNQ1, KCTD10, KCTD11, KDM7A, KDM8, KIAA0513, KIDINS220, KIF13B, KIF18A, KIF20A, KIF23, KIF2C, KIF3A, KIF5B, KIFC3, KLC2, KLC4, KLF10, KLF15, KLF9, KLHDC3, KLHL13, KLHL21, KLHL24, KLHL38, KLKB1, KLRB1, KLRD1, KLRK1, KMO, KMT5C, KNG1, KNSTRN, KPNA1, KPNA6, KPNB1, KXD1, KYAT1, LAMB1, LAMTOR3, LAPTM4B, LAPTM5, LASP1, LAT, LAYN, LCK, LCN9, LCORL, LCP1, LDHA, LEF1, LENG1, LETM1, LFNG, LIMA1, LIMD1, LIMD2, LIPA, LMF2, LNPK, LNX1, LPAR1, LPAR6, LPIN3, LPL, LRMDA, LRP12, LRP4, LRP8, LRPPRC, LRRC23, LRRC24, LRRC25, LRRC28, LRRC40, LRRC8A, LRRC8D, LRRN4CL, LSM12, LSM4, LSM7, LSM8, LTA4H, LTB, LTBR, LUC7L, LUC7L3, LY9, LYL1, LYN, LYPLA2, LYPLAL1, LYRM4, LYSET, LYST, LZTS2, MACIR, MAF1, MAFB, MAFG, MALSU1, MAP2K1, MAP2K3, MAPK12, MAPK3, MAPK6, MAPKAPK3, MAPRE2, MARCHF1, MARCHF2, MARCKSL1, MASTL, MATCAP1, MAVS, MAX, MAZ, MBD2, MBOAT1, MBOAT2, MBP, MBTD1, MCF2L, MCFD2, MCM2, MCM3, MCM4, MCM6, MCMDC2, MCOLN1, MCOLN2, MCRIP1, MCTP1, MCTS1, MCUB, MDFIC, MDM2, MDP1, ME1, ME2, MEA1, MEAK7, MECR, MED28, MED31, MED6, MELK, MEMO1, MESD, MESP1, MET, METTL21A, MFSD2A, MGAT1, MGAT2, MGLL, MGMT, MGST1, MIA, MICALL1, MIF4GD, MINPP1, MIS12, MIS18A, MITF, MKLN1, MKNK1, MKNK2, MLANA, MLEC, MLF2, MLLT11, MMP12, MMP14, MMP9, MORF4L2, MORN4, MOSPD2, MOSPD3, MOV10L1, MPC1, MPEG1, MPHOSPH6, MPI, MPND, MPO, MPP1, MPST, MPZL2, MRPL45, MRPL52, MRPL54, MRPS18C, MS4A1, MS4A7, MSANTD3-TMEFF1, MSC, MSL3, MSN, MSR1, MT-CO1, MT-CYB, MT-ND1, MT-ND2, MT2A, MTCL1, MTERF3, MTFR1, MTFR2, MTHFD1, MTHFD1L, MTMR2, MTRES1, MTURN, MXD4, MXRA7, MYB, MYD88, MYL4, MYO10, MYO1B, MYO1C, MYO1E, MYO5A, MYO5B, MYOZ1, MYRIP, MZB1, MZT1, N4BP2L1, N4BP2L2, NAA20, NAA40, NAA50, NABP1, NACC1, NACC2, NAGPA, NAMPT, NAP1L1, NAPB, NARF, NARS1, NBDY, NBEAL2, NBL1, NCAPG2, NCAPH, NCOA4, NCR3, NDC1, NDEL1, NDNF, NDRG2, NDST1, NDUFA13, NDUFA6, NDUFAF4, NDUFB10, NDUFB7, NDUFB9, NDUFS1, NECAB3, NECTIN1, NECTIN2, NEIL1, NEK7, NENF, NES, NEU1, NEURL1, NEURL2, NFAM1, NFATC3, NFIC, NFIX, NFKBIL1, NIBAN1, NIBAN2, NICOL1, NIN, NIP7, NKIRAS2, NLRP3, NME3, NMT1, NMU, NOL11, NONO, NOP2, NOP53, NOSIP, NOTCH4, NPDC1, NPFF, NPL, NPLOC4, NPM3, NPTX1, NR1H3, NR4A1, NRAS, NRBP1, NRP2, NSA2, NSD2, NSF, NSMCE1, NT5DC1, NTN4, NUAK1, NUCLEOLIN, NUDT1, NUDT14, NUDT21, NUDT3, NUDT5, NUDT7, NUDT8, NUMB, NUMBL, NUP160, NUP62, NUPR1, NUS1, NUTF2, NXF1, NXPE3, NXPH3, NYAP2, OAZ2, OCSTAMP, ODC1, OFD1, OGDH, OGFRL1, OGT, OLA1, OLFML2B, OPA3, OPLAH, OPN3, ORAI2, ORC5, ORC6, ORMDL1, OSBPL5, OSBPL6, OSBPL8, OSGIN1, OTUD1, OXA1L, P2RX1, P2RY10, P2RY12, P2RY8, P3H4, P4HA1, P4HA2, P4HB, PABIR2, PACSIN2, PAFAH1B1, PAFAH1B3, PAIP2, PALD1, PALM, PAMR1, PAPSS2, PAQR7, PARP11, PARP3, PARP8, PARPBP, PARVB, PATZ1, PBK, PBX1, PBX2, PCID2, PCK2, PCMT1, PCMTD1, PCMTD2, PCOLCE2, PCSK7, PDCD1, PDCD4, PDCD6, PDE2A, PDE4A, PDE6A, PDHA1, PDIA3, PDIA4, PDIA5, PDIA6, PDK2, PDLIM1, PDLIM2, PDZD11, PEA15, PECR, PEDS1, PER1, PET100, PFDN5, PFKFB3, PFKFB4, PFKP, PFN1, PGAM1, PGAP1, PGD, PGK1, PGPEP1, PHC1, PHC2, PHF10, PHF19, PHGDH, PHLDA2, PHLDB1, PHTF1, PI4K2A, PIAS2, PICALM, PICK1, PIERCE1, PIEZO1, PIGH, PIGT, PIK3AP1, PIK3CD, PIK3IP1, PIP4K2A, PIP5K1C, PIR, PITHD1, PITPNC1, PITRM1, PIWIL4, PKD2, PKIB, PKIG, PKM, PKP4, PLAAT3, PLAU, PLAUR, PLBD1, PLCG2, PLCL2, PLD1, PLD3, PLD4, PLEC, PLEK, PLEKHA5, PLEKHB2, PLEKHG2, PLEKHJ1, PLEKHO2, PLIN2, PLK1, PLK3, PLOD1, PLOD2, PLOD3, PLPP2, PLPP3, PLPPR3, PLXDC1, PLXDC2, PLXNA1, PMEPA1, PMM2, PNISR, PNMA1, PNMA2, PNMA8C, PNO1, PNPLA6, POFUT1, POLA2, POLD3, POLR2H, POLR2I, POMGNT1, POU2AF1, POU2F3, PPA1, PPARGC1A, PPFIBP2, PPID, PPIF, PPIH, PPIL3, PPIL6, PPM1G, PPM1J, PPME1, PPP1R12C, PPP1R14B, PPP1R15A, PPP1R16B, PPP1R18, PPP1R21, PPP1R26, PPP1R27, PPP1R35, PPP1R3G, PPP2CB, PPP2R2A, PPP3R1, PPP4R1, PPRC1, PQBP1, PRC1, PRCP, PRDX3, PRDX4, PRDX5, PRDX6, PRELID3B, PRELP, PREP, PRKACA, PRKAG2, PRKAR1A, PRKAR1B, PRKAR2B, PRKCA, PRKCH, PRKD3, PRMT2, PRMT3, PRPF38B, PRR11, PRR14, PRR5L, PRRC2B, PRSS57, PRTG, PRUNE1, PSAP, PSD3, PSIP1, PSMB10, PSMD1, PSMD10, PSMD11, PSMD12, PSMD2, PSMD3, PSMD9, PSME3, PTBP1, PTDSS1, PTGDR, PTGDR2, PTGFRN, PTGIR, PTGR1, PTGR3, PTP4A1, PTPN1, PTPN11, PTPN12, PTPRC, PTPRCAP, PTPRU, PUS7, PUSL1, PVRIG, PXMP2, PXYLP1, PYROXD2, QARS1, QKI, QSOX1, QSOX2, RAB11A, RAB11FIP1, RAB11FIP5, RAB1A, RAB1B, RAB22A, RAB31, RAB35, RAB3IL1, RAB42, RAB44, RAB7B, RAB9A, RABEP1, RABEP2, RABGEF1, RACGAP1, RACK1, RAD51, RAI14, RALB, RALGPS1, RAMP1, RAMP2, RANBP3L, RANGAP1, RAP1B, RAP1GAP2, RAP1GDS1, RAP2A, RAP2B, RAPGEF1, RAPGEF6, RARA, RARRES1, RASA1, RASA2, RASGEF1B, RASGRP1, RASGRP2, RASGRP3, RASSF1, RASSF3, RBM3, RBM38, RBM4, RBM47, RBM6, RBMS2, RBPJ, RBPMS, RCAN1, RCAN3, RCBTB2, RCN2, RECQL5, REEP5, RELL1, RELT, RESF1, RETREG2, REV1, RFX5, RFXANK, RFXAP, RGCC, RGS1, RGS10, RGS18, RGS2, RHBDD2, RHBDF2, RHBDL2, RHBG, RHNO1, RHOA, RHOB, RHOBTB3, RHOG, RIIAD1, RILPL1, RIMKLB, RIN3, RINL, RIOX2, RITA1, RMC1, RMND5A, RMND5B, RNASE4, RNASE6, RNASEH1, RNASEH2B, RNF11, RNF125, RNF157, RNF170, RNF183, RNF187, RNF212B, RNF5, RNPEP, RNPEPL1, RNPS1, ROMO1, RPA3, RPL10, RPL10A, RPL13, RPL13A, RPL14, RPL15, RPL18, RPL18A, RPL19, RPL21, RPL22, RPL23, RPL24, RPL26, RPL27, RPL27A, RPL28, RPL29, RPL3, RPL31, RPL32, RPL35, RPL35A, RPL36, RPL36A-HNRNPH2, RPL36AL, RPL37, RPL37A, RPL38, RPL39, RPL4, RPL5, RPL6, RPL7, RPL7A, RPL8, RPL9, RPLP0, RPLP2, RPN2, RPS10, RPS11, RPS12, RPS13, RPS14, RPS15A, RPS16, RPS18, RPS19, RPS2, RPS20, RPS21, RPS25, RPS26, RPS27A, RPS28, RPS29, RPS3, RPS3A, RPS4X, RPS5, RPS6, RPS6KA1, RPS6KA2, RPS6KA3, RPS6KA5, RPS7, RPS8, RPS9, RPSA, RPTOR, RRAGA, RRAGB, RRAGD, RRBP1, RRM1, RRN3, RRP1, RSU1, RTF2, RTKN2, RTN2, RTN4RL1, RUNX3, RUSC1, RUSC2, RUVBL1, RWDD1, RXRB, RYK, RYR1, S100A1, S100A11, S100A13, S100A2, S100A4, S1PR2, S1PR5, SACK1D, SACS, SAE1, SAFB2, SAMD4A, SAMSN1, SAT1, SATB1, SBF2, SCAND1, SCARB2, SCARF1, SCG3, SCML4, SCN8A, SCRN2, SCUBE2, SDC2, SDC4, SDF4, SDHAF4, SEC23A, SEC23B, SEC24D, SEC61A1, SEL1L3, SELENOH, SELENOO, SEMA3F, SEMA4D, SEMA7A, SEPTIN1, SEPTIN6, SEPTIN8, SERINC1, SERPINB10, SERPINE1, SERPINF1, SERTAD3, SF3A1, SFR1, SFT2D2, SFXN1, SGF29, SGMS1, SGSM2, SGTB, SH2B1, SH2B3, SH2D1B, SH2D2A, SH2D4A, SH3GLB1, SH3PXD2A, SH3PXD2B, SHC3, SHCBP1, SIGIRR, SIGLEC15, SIGMAR1, SIPA1L2, SIRT7, SIT1, SKA1, SKAP1, SLA, SLAMF9, SLC11A1, SLC11A2, SLC12A2, SLC13A3, SLC15A3, SLC15A4, SLC16A13, SLC16A3, SLC16A7, SLC17A9, SLC18B1, SLC19A2, SLC1A3, SLC1A5, SLC20A1, SLC22A23, SLC23A2, SLC25A20, SLC25A25, SLC25A5, SLC26A11, SLC26A2, SLC27A4, SLC29A4, SLC2A1, SLC2A4RG, SLC2A9, SLC30A1, SLC30A4, SLC30A7, SLC33A2, SLC35A1, SLC35A4, SLC35D4, SLC35E1, SLC35E3, SLC35E4, SLC35F6, SLC37A1, SLC38A12, SLC38A7, SLC39A1, SLC39A10, SLC39A14, SLC39A6, SLC3A2, SLC40A1, SLC45A1, SLC45A2, SLC45A3, SLC46A3, SLC48A1, SLC49A4, SLC4A2, SLC4A7, SLC75A1, SLC7A11, SLC7A8, SLCO4A1, SLU7, SLX4IP, SMAD2, SMAD7, SMARCA5, SMARCD3, SMARCE1, SMC4, SMCHD1, SMCO4, SMDT1, SMIM19, SMIM3, SMIM35, SMIM8, SMKR1, SMPD1, SMPD2, SMPDL3A, SMS, SNF8, SNN, SNRNP48, SNRPA, SNX17, SNX18, SNX24, SNX9, SOAT1, SOCS3, SORBS3, SPAAR, SPAG9, SPC24, SPDL1, SPECC1, SPHK2, SPIN1, SPINDOC, SPINT2, SPIRE1, SPOCK2, SPPL2A, SPRED1, SPRED2, SPRY2, SPRY4, SPRYD3, SPSB1, SPSB2, SPSB3, SPTBN1, SPTLC3, SPTSSA, SPX, SRC, SREK1IP1, SRF, SRP54, SRPRA, SRXN1, SSBP2, SSR4, ST3GAL6, ST6GAL1, ST6GALNAC4, ST6GALNAC6, STAMBPL1, STAP1, STARD13, STARD8, STAT5B, STEAP3, STING1, STIP1, STK17A, STK26, STK39, STK40, STN1, STOML2, STRAP, STT3A, STUM, STX10, STX12, STX8, STXBP2, STXBP6, SUB1, SUCLA2, SUCNR1, SUGP1, SULF2, SULT1C4, SUMO1, SURF4, SYK, SYNRG, SYPL1, SYT12, SYT8, TAB1, TACC1, TAF13, TAF9B, TAFA5, TAGAP, TAGLN2, TALDO1, TANK, TAOK2, TAOK3, TAPBPL, TARBP2, TASL, TAX1BP3, TBC1D1, TBC1D10C, TBC1D17, TBC1D2, TBC1D30, TBC1D4, TBC1D9, TBC1D9B, TBL2, TBXAS1, TCEA3, TCF12, TCF20, TCF7, TCN2, TCP1, TEAD4, TEC, TEN1, TES, TESC, TESK1, TFE3, TFEB, TFPT, TGFB3, TGFBI, THAP8, THBD, THEM4, THEMIS2, THRA, THRB, THTPA, THUMPD3, TIAM2, TIFAB, TIMM23, TIMM8A, TIMP1, TIMP2, TIPE3, TIPIN, TK1, TKFC, TKT, TLCD3A, TLE2, TLN1, TLNRD1, TLR2, TLR3, TLR7, TLR8, TM6SF1, TM7SF3, TM9SF3, TMA16, TMBIM1, TMC4, TMC6, TMC8, TMED10, TMED4, TMED7, TMED9, TMEM106C, TMEM117, TMEM132A, TMEM135, TMEM14A, TMEM150B, TMEM160, TMEM165, TMEM167A, TMEM171, TMEM176B, TMEM179B, TMEM181, TMEM187, TMEM204, TMEM218, TMEM238, TMEM243, TMEM245, TMEM26, TMEM54, TMEM59, TMEM65, TMEM86A, TMEM91, TMEM92, TMIGD2, TMPRSS5, TMSB10, TMTC4, TMX4, TNF, TNFAIP2, TNFAIP6, TNFRSF11A, TNFRSF13C, TNFRSF14, TNFRSF19, TNFRSF21, TNFRSF4, TNFSF13B, TNFSF15, TNFSF8, TNFSF9, TNPO1, TNPO2, TNS2, TOMM5, TONSL, TOP2B, TPGS1, TPI1, TPM2, TPM3, TPM4, TPMT, TPX2, TRA2B, TRAF7, TRAPPC5, TRAT1, TRIM13, TRIM26, TRIM28, TRIM35, TRIM37, TRIM45, TRIM63, TRIM8, TRIP10, TRMT61A, TRPC4, TRPM1, TRPM4, TRUB2, TSEN34, TSLIG3A, TSPAN10, TSPAN14, TSPAN5, TSR1, TST, TSTD3P, TTC13, TTC9C, TTF2, TTYH3, TUBA1A, TUBA1C, TUBB, TUBB4B, TUBB6, TUBG1, TUT4, TUT7, TWF1, TXNDC11, TXNDC8, TYR, UBA1, UBA5, UBA52, UBALD1, UBALD2, UBD, UBE2C, UBE2G1, UBE2H, UBE2I, UBE2J1, UBE2N, UBE2Q2, UBE2V1, UBL3, UBQLN1, UBXN1, UBXN2A, UBXN4, UBXN6, UCHL5, UCK2, UFC1, UGCG, UGDH, UGP2, UHRF2, ULK1, UMODL1, UNC119, UNC13B, UNC93A, UNG, UPF3B, UPP1, UQCC3, UQCRC2, URM1, USE1, USF1, USO1, USP14, USP22, USP50, UST, UXS1, UXT, VAMP4, VAPA, VAPB, VARS1, VASN, VASP, VAV1, VAV3, VCAM1, VCAN, VCP, VDAC1, VDAC2, VDAC3, VDR, VEGFA, VEGFB, VEZT, VGLL2, VLDLR, VMA12, VMO1, VMP1, VNN1, VPREB3, VPS13C, VPS25, VPS26C, VPS35, VPS37A, VRK3, VWA1, WBP1, WBP1L, WDFY4, WDR1, WDR11, WDR3, WDR44, WDR47, WDR54, WDR55, WDR59, WDR77, WDR83, WDR91, WFDC2, WFS1, WIPI2, WSB2, XAB2, XG, XPA, XPNPEP1, XPO1, XYLT2, YBEY, YBX3, YEATS4, YIPF3, YPEL3, YRDC, YWHAE, YWHAG, YWHAH, YWHAZ, ZAP70, ZBED5, ZBTB14, ZBTB7B, ZCCHC7, ZDHHC17, ZDHHC18, ZDHHC6, ZFAND2B, ZFP90, ZFYVE16, ZFYVE19, ZFYVE21, ZMIZ1, ZMYND10, ZNF106, ZNF22, ZNF32, ZNF331, ZNF362, ZNF365, ZNF579, ZNF581, ZNF618, ZNF688, ZNF746, ZNF76, ZNF879, ZNRF1, ZPR1
Column: Table_1.xlsx-SF_vs_ISF_6d-Symbol
Caption: cultures at 6 days (Figure 3C). An entire list of DEGs is available at **Supplementary Table 1**  Click here for additional data file

Genes (1480): AARS1, ABCA3, ABHD17C, ABHD18, ABI3BP, ABITRAM, ABTB1, ACAA1, ACAA2, ACAP1, ACAT1, ACBD3, ACCS, ACIN1, ACKR3, ACO1, ACOT7, ACOX3, ACP2, ACP5, ACSS1, ACSS2, ACSS3, ACTG1, ACTR3, ACVRL1, ADA, ADAM12, ADAM19, ADAMTS10, ADAMTS2, ADAP1, ADCY7, ADK, ADM, AEBP1, AFG3L2, AGAP3, AGFG1, AIM2, AK4, AKAP13, ALCAM, ALDH16A1, ALDH18A1, ALDH1A1, ALDH1A2, ALDH1A3, ALDH2, ALDH3A2, ALDOA, ALDOC, ALG2, ALG6, ALPL, AMZ2, ANGPTL2, ANKEF1, ANKRD11, ANKRD12, ANKRD33, ANKRD37, ANKRD44, ANO8, ANXA11, ANXA2, ANXA5, ANXA6, AP1AR, AP1S1, APBB1IP, APH1B, APLP2, APOBEC3H, APOL6, APOO, APP, APPL2, AQP9, ARF4, ARHGAP1, ARHGAP15, ARHGAP17, ARHGAP39, ARHGAP4, ARHGAP45, ARHGEF1, ARID1A, ARL1, ARL10, ARL4D, ARL5C, ARL6IP5, ARMC7, ARRB2, ASAP2, ASCL4, ASPA, ASPHD2, ASPN, ATF3, ATG16L2, ATG4D, ATL2, ATOSB, ATP13A2, ATP1B3, ATP2A2, ATP2A3, ATP5F1B, ATP5PB, ATP6AP2, ATP6V0B, ATP6V0E2, ATP6V1B2, ATP6V1E1, ATP8B2, AXL, AZU1, B3GALNT1, B3GNT3, B4GALNT4, B4GALT6, BACE2, BAD, BAG1, BAG3, BANK1, BATF, BATF2, BBLN, BCAP29, BCL2, BCL2L1, BCL2L13, BFSP2, BGN, BHLHE40, BHLHE41, BLK, BLNK, BMP1, BNIP3, BNIP3L, BOLA3, BTK, BTLA, C11orf96, C1GALT1C1, C1QB, C1QTNF5, C1QTNF6, C1R, CA5B, CA9, CACNA1B, CACNA1D, CACNA1G, CACNB1, CALHM2, CALM2, CALR, CAMK2D, CAMK4, CAPG, CAPN3, CARMIL2, CARTPT, CASP4, CASTOR1, CAV1, CAV2, CAVIN1, CBFA2T3, CBLB, CBX4, CCDC112, CCDC12, CCDC134, CCDC152, CCDC69, CCDC88B, CCL11, CCL2, CCN4, CCN5, CCND1, CCND3, CCNY, CCR6, CD14, CD151, CD160, CD19, CD2, CD22, CD248, CD27, CD300LB, CD3D, CD3E, CD3G, CD40LG, CD5, CD52, CD6, CD69, CD7, CD70, CD74, CD79A, CD80, CD82, CD83, CD86, CD8A, CD9, CD96, CDC42EP3, CDCA7L, CDH1, CDH11, CDIPT, CDK2AP2, CDK5, CDK6, CDKN2A, CDKN2B, CDYL, CEBPD, CEMIP2, CEP20, CEP57, CEP72, CERS4, CERS6, CFAP97, CHCHD3, CHCHD4, CHD9, CHDH, CHPF, CHSY1, CIBAR1, CIITA, CIPC, CISD1, CKAP4, CKB, CLDND1, CLEC17A, CLEC4D, CLEC4F, CLIC4, CLMP, CLU, CMPK1, CMTM3, CNDP1, CNN3, CNPPD1, CNR2, CNTN1, CNTROB, COBLL1, COL12A1, COL16A1, COL18A1, COL1A1, COL1A2, COL3A1, COL4A1, COL4A2, COL5A1, COL5A2, COL6A1, COL6A2, COL6A3, COL8A1, COLEC12, COPG1, COPS8, COQ10B, COX11, CP, CPD, CR2, CRABP2, CREB3L1, CRELD2, CRISPLD2, CROT, CRYAB, CRYBG2, CRYM, CSDE1, CSGALNACT1, CSK, CSNK1G2, CST7, CTDSP2, CTHRC1, CTNNB1, CTSL, CTSW, CTSZ, CUX1, CX3CR1, CXCL1, CXCL10, CXCL11, CXCL12, CXCL8, CXCR3, CXCR4, CXCR6, CXXC5, CYB561A3, CYB5R1, CYCS, CYFIP2, CYGB, CYP20A1, CYSLTR1, CYSLTR2, CYTIP, DAGLB, DAPK1, DAPP1, DARS1, DBN1, DCAF10, DCN, DCTN6, DCUN1D4, DDA1, DDIT3, DDIT4, DEFB1, DENND2A, DERL1, DERL2, DERPC, DGAT2, DGKG, DHCR24, DHRS11, DHRS2, DHRS7, DHRS9, DIPK1A, DKK3, DLD, DLX4, DNAJA2, DNAJA4, DNAJB1, DNAJB4, DNAJB9, DNAJC24, DNAJC3, DNER, DNM1L, DNTTIP2, DOCK2, DOCK9, DOK6, DPM1, DPT, DST, DSTN, DTX2, DTX3, DUSP14, DUSP22, DUSP4, DYM, DYNC1LI2, DYNLT5, DYRK2, EAF1, EAF2, ECE1, ECM2, EDEM1, EFEMP1, EFEMP2, EFNB1, EIF1, EIF2A, EIF2AK3, EIF4E, EIF4E2, EIF4EBP1, EIF5, ELANE, ELL3, ELMO1, EMC4, EMC7, EMC9, EMCN, EMILIN1, EMP3, ENO1, ENO2, ENOPH1, ENTPD2, EOMES, EPB41, EPHA2, EPOP, ERI1, ERLEC1, ERO1A, ERO1B, ERP44, ESYT2, ESYT3, ETF1, ETFA, ETV1, ETV5, EVL, EXPH5, EXT1, F11R, F13A1, F2RL1, FABP7, FAM117A, FAM162A, FAM174A, FAM20A, FAM20C, FAM219A, FAM234A, FAM53B, FAP, FAXDC2, FBLN1, FBLN2, FBN1, FBP1, FCER2, FCMR, FCRLA, FERMT2, FES, FGD2, FGF12, FGF7, FGFRL1, FHL1, FHL2, FICD, FILIP1L, FKBP10, FKBP14, FKBP2, FLI1, FLNB, FLT3, FLYWCH2, FMNL1, FMOD, FNDC4, FNDC5, FOSL1, FOXO1, FOXS1, FSCN1, FSTL1, FXR2, FYTTD1, FZD1, FZD7, FZR1, G6PD, GADD45G, GALNT10, GALNT12, GALNT3, GAPDH, GAPT, GAREM2, GARIN1A, GAS1, GAS2, GAS2L1, GAS7, GATA3, GBP5, GBP6, GCLC, GCLM, GFPT1, GFPT2, GHITM, GIPC2, GJA1, GJC1, GLB1, GLIPR1, GLO1, GLT8D2, GMPPB, GNA13, GNA15, GNAI1, GNG11, GNG7, GNL2, GNPNAT1, GOLGA4, GOLGA7B, GOLT1B, GORASP2, GOT1, GOT2, GPAT3, GPI, GPIHBP1, GPR132, GPR137B, GPR19, GPR31, GPR68, GPR84, GPX8, GRAMD1A, GRAP2, GSK3B, GSN, GTF2E2, GTPBP2, GTPBP6, GZMA, GZMK, GZMM, H2AZ1, H3-3A, HABP4, HAUS2, HCAR1, HDDC2, HDLBP, HES1, HEY2, HHIPL1, HHIPL2, HID1, HIGD1A, HIGD1B, HILPDA, HIP1, HIP1R, HIRA, HIRIP3, HK1, HK2, HK3, HLA-DMA, HLA-DOA, HLA-DOB, HMOX1, HMOX2, HNRNPM, HOMER3, HPGDS, HPS1, HPSE, HS3ST1, HSD17B14, HSH2D, HSP90B1, HSPA13, HSPA4, HSPA5, HSPA9, HSPB7, HSPBAP1, HSPD1, HSPG2, HTR7, HTRA3, HUS1, HVCN1, HYDIN, HYOU1, IARS1, IBSP, ICAM3, ICOS, ID1, ID3, IDH3A, IDO1, IFNLR1, IFT20, IFT81, IGF1, IGFBP5, IGFBP6, IGSF6, IKZF1, IKZF3, IL12RB1, IL16, IL17RB, IL17RC, IL18, IL18BP, IL18RAP, IL1R1, IL1R2, IL2RB, IL4R, IL6R, IMP3, IMPA2, INO80C, INPP5K, INSYN2A, INTS10, IPCEF1, IQCB1, IQCE, IRAK3, IRF1, IRF8, ISCA2, ISG20, ISLR, ISM2, ITGA11, ITGA5, ITGAE, ITGAX, ITGB1, ITGB3, ITGB7, ITGBL1, ITK, ITM2C, ITPKC, ITPR1, JADE2, JAG1, JAM3, JAML, JMJD6, JOSD2, JUNB, JUP, KANK1, KATNBL1, KAZN, KBTBD2, KCMF1, KCNA3, KCNAB2, KCNJ15, KCTD11, KDM3A, KDM8, KIAA0513, KIF20B, KIF3A, KIFC3, KLC2, KLF13, KLF9, KLHL25, KLHL38, KLRK1, KMO, KMT2C, KNG1, KPNA1, KTN1, KYAT1, LAMA4, LAMB1, LAMC3, LAMP3, LAP3, LARS1, LAYN, LCK, LCP1, LDHA, LEF1, LIAS, LIMD1, LIMD2, LIPE, LMAN1, LMNB1, LMOD1, LNX1, LONP1, LOXL1, LOXL2, LPCAT2, LRP10, LRP12, LRP3, LRPPRC, LRRC17, LRRC25, LRRC8D, LSM10, LSS, LTA4H, LTB, LTBP2, LTF, LUM, LYPLA2, LYRM4, LYZ, MACO1, MAFF, MAFG, MAGED1, MAN1C1, MANF, MANSC1, MAP2K1, MAP3K11, MAP4K5, MAPK12, MAPK3, MAPK6, MARCKS, MATCAP1, MAVS, MBD2, MBOAT1, MBP, MCFD2, MCMDC2, MCRIP2, MCTP1, MDFIC, MDH1, ME1, MEAK7, MEDAG, MEF2D, MEGF9, MEMO1, MESD, MET, METAP1, METRNL, MFF, MFHAS1, MFNG, MFSD2A, MGAT2, MGLL, MGP, MGST1, MIA, MICALL1, MIDEAS, MIER3, MIF, MIMS1, MINPP1, MIPEP, MIX23, MKLN1, MLANA, MLLT11, MMADHC, MMP1, MMP12, MMP2, MMP25, MMP9, MOGAT1, MORF4L2, MORN4, MOSPD2, MOV10, MOV10L1, MPEG1, MPI, MPZL2, MRGPRF, MRPL17, MRPS10, MRTFA, MS4A1, MSANTD3-TMEFF1, MSC, MSH6, MSR1, MSS51, MT-CO1, MT-CO2, MT-ND1, MT-ND2, MT-ND3, MTFR1, MTHFD2, MTIF3, MTMR14, MTMR2, MTX3, MXD4, MXRA5, MXRA8, MYADM, MYCBP2, MYL9, MYO1B, MYO1E, MYRIP, MZT1, N4BP2L1, NAA20, NACC2, NANOS3, NARS1, NAT14, NBDY, NBEAL2, NCKAP1, NCOA2, NCOA4, NCR3, NDP, NDUFAF4, NDUFS1, NDUFS2, NECTIN2, NEK6, NEK7, NELL2, NES, NFATC2, NFE2, NFE2L1, NFIX, NHS, NIBAN2, NID1, NIP7, NKIRAS1, NLRC3, NLRC5, NNAT, NOL11, NOTCH2, NOTCH4, NPC2, NPL, NPTX1, NR1H3, NR2F2, NRAS, NRBP1, NRN1, NSF, NSMAF, NSMCE1, NTF4, NUCB2, NUDT9, NUS1, NXPH3, OCSTAMP, OGFRL1, OGN, OGT, OLA1, OLFM4, OLFML2A, OPA1, ORAI2, ORC4, ORMDL1, OSBPL3, OSBPL5, OSGIN2, OSTF1, OXR1, P2RX1, P2RY10, P2RY12, P2RY13, P2RY6, P2RY8, P4HA1, P4HA2, P4HB, PACS1, PADI4, PAMR1, PAPSS2, PAQR7, PARM1, PARP1, PARP15, PARVA, PARVB, PATZ1, PAX5, PBX1, PCK2, PCOLCE, PCOLCE2, PDCD4, PDGFRA, PDGFRB, PDHA1, PDHB, PDIA3, PDIA4, PDIA6, PEA15, PECR, PEX11A, PFKFB3, PFKL, PFKP, PGAM1, PGGHG, PGK1, PGPEP1, PHACTR2, PHC2, PHLDA2, PI4K2A, PICALM, PID1, PIERCE1, PIK3C2B, PIK3CD, PIK3IP1, PIK3R6, PITHD1, PKD2, PKM, PKP1, PLA2G2A, PLAAT3, PLAC9, PLAUR, PLBD1, PLCB2, PLCL2, PLD4, PLEKHA5, PLEKHA8, PLIN2, PLOD1, PLOD2, PLOD3, PLP2, PLPP1, PLPP2, PLS3, PLSCR1, PLXNA1, PNMA2, PNPLA8, POLB, POLK, POU2AF1, POU2F3, PPARGC1A, PPAT, PPFIBP1, PPFIBP2, PPIF, PPIL6, PPP1CB, PPP1R11, PPP1R14B, PPP1R15A, PPP1R16B, PPP1R21, PPP1R26, PPP1R3G, PPP3R1, PRCP, PRDX4, PRDX6, PRELID3B, PRELP, PRF1, PRKACA, PRKAR2B, PRKCA, PRKCE, PRKD3, PRMT3, PRR14L, PRR5L, PRRC2B, PRRX1, PRRX2, PRSS35, PRTG, PRUNE1, PSAP, PSMB10, PSMD10, PSMD12, PTGDR, PTGDR2, PTGES3, PTGR1, PTN, PTPN1, PTPN12, PTPN14, PTPRC, PTPRCAP, PTPRE, PVRIG, PXDN, PXYLP1, PYROXD2, QARS1, QSOX1, QSOX2, RAB11B, RAB12, RAB13, RAB1A, RAB28, RAB31, RAB34, RAB44, RABEP2, RABGGTB, RAD51B, RAI14, RAMP1, RAMP2, RANBP3L, RAP1GAP2, RAP2B, RAPGEF6, RARRES1, RARRES2, RASGEF1B, RASGRP1, RASGRP2, RASGRP4, RASL12, RASSF2, RASSF3, RBM34, RBM38, RBMS1, RBMS2, RBMX, RBPJ, RCAN3, RCBTB2, RCN1, RCN2, RCSD1, RELL1, RELT, RER1, RESF1, RETN, RFX5, RFXAP, RGCC, RGS1, RHBG, RHOA, RHOB, RHOH, RILPL1, RIMKLB, RIN2, RIPOR2, RITA1, RMC1, RMND5A, RNASEK, RNF125, RNF144A, RNF144B, RNF44, RNF6, RPN1, RPN2, RPS6KA1, RPS6KA2, RRAS, RRP1, RTN4RL1, RTP4, RUSC2, RYBP, RYK, RYR1, S100A1, S100A11, S100A12, S100A13, S100A16, S1PR2, S1PR3, S1PR4, S1PR5, SAA1, SAE1, SAFB, SAFB2, SAMD11, SASH3, SATB1, SCAMP2, SCARA3, SCARA5, SCARB2, SCFD1, SCG3, SCIMP, SCRN1, SDAD1, SDC4, SDF2L1, SDHAF4, SDHB, SEC23B, SEC24D, SEC61A1, SEC63, SEL1L, SEL1L3, SELENBP1, SELENOK, SELENOO, SELENOS, SELL, SEMA3F, SEMA4D, SEPTIN1, SEPTIN6, SEPTIN8, SERINC2, SERP1, SERPINB1, SERPINB10, SERPINB8, SERPINB9, SERPINF1, SERPING1, SESN2, SETD2, SF3A1, SFRP1, SGCE, SH2D1B, SH3PXD2A, SHC3, SIDT2, SIGIRR, SIPA1L2, SIT1, SKAP1, SLC11A1, SLC11A2, SLC12A2, SLC12A4, SLC13A3, SLC16A13, SLC16A3, SLC18B1, SLC20A1, SLC22A23, SLC26A11, SLC26A2, SLC26A3, SLC27A4, SLC29A1, SLC29A3, SLC2A1, SLC2A4RG, SLC2A9, SLC31A2, SLC35A3, SLC35E3, SLC35E4, SLC37A1, SLC38A10, SLC38A12, SLC39A10, SLC39A14, SLC39A7, SLC3A2, SLC40A1, SLC46A1, SLC46A3, SLC49A4, SLC4A2, SLC6A17, SLC6A8, SLC7A11, SLCO2B1, SLCO4A1, SLFN5, SMARCA2, SMARCC2, SMARCD3, SMIM13, SMIM35, SMPD2, SMTN, SNAI2, SNRPA, SOAT1, SORBS3, SORD, SOWAHD, SPAG9, SPARC, SPATA6, SPCS2, SPCS3, SPECC1, SPIRE1, SPOCK2, SPON1, SPPL2A, SPRY2, SPRY4, SPTBN1, SPTLC2, SPTLC3, SQOR, SRP72, SRPRB, SRPX2, SRXN1, SSBP2, SSC5D, SSPN, SSR1, ST14, ST6GAL1, ST6GALNAC4, ST6GALNAC6, ST8SIA5, STAMBP, STAP1, STARD4, STARD8, STAT5A, STAT5B, STC2, STING1, STK26, STMP1, STOML2, STT3A, STX11, STX1A, SUCLA2, SUCNR1, SULT1C4, SYNPO, SYPL1, SYT12, SYTL3, TACC1, TACC2, TAF12, TAF13, TAF9B, TAGAP, TAGLN2, TAPBP, TARS1, TBC1D10C, TBC1D2, TBC1D30, TBC1D4, TBC1D9, TBC1D9B, TBX20, TBX21, TBXAS1, TC2N, TCEAL9, TCF7, TCIRG1, TEAD4, TEC, TECPR1, TEK, TFEB, TGFB1I1, TGFB3, TGIF1, TGIF2, THAP5, THBD, THBS2, THRB, THUMPD3, TIAM2, TIMP3, TKT, TLE3, TLE4, TLR2, TLR7, TM9SF2, TMBIM1, TMC4, TMC6, TMC8, TMCC3, TMED10, TMED2, TMED4, TMED7, TMED9, TMEM132A, TMEM135, TMEM14A, TMEM150B, TMEM164, TMEM165, TMEM179B, TMEM183A, TMEM187, TMEM204, TMEM255A, TMEM26, TMEM35B, TMEM45A, TMEM51, TMEM54, TMEM65, TMEM74B, TMEM92, TMOD1, TMPO, TMPRSS5, TMPRSS6, TNC, TNFAIP2, TNFAIP6, TNFRSF13C, TNFRSF14, TNFSF14, TNFSF15, TNFSF9, TNIP1, TNRC18, TOMM20, TOMM5, TOR3A, TOX2, TP53, TP53I11, TPI1, TPM2, TPM4, TPMT, TRAF7, TRAM1, TRANK1, TRAT1, TREM1, TRIB3, TRIM34, TRIM37, TRIM63, TRIM65, TRIM8, TRNT1, TRPC4, TRUB2, TSPAN10, TSPAN3, TSPAN31, TSPAN32, TSPEAR, TTC13, TUBB3, TWIST1, TXNDC16, TXNIP, TYR, UBA5, UBD, UBE2F, UBE2G1, UBE2R2, UBXN4, UFM1, UFSP2, ULK1, UMAD1, UMODL1, UNC119, UNC13B, UNC5B, UNC93A, UPF1, UPP1, UQCRC2, USF1, USO1, USP14, USP50, USP53, UST, VAMP4, VAPA, VAPB, VASH2, VASN, VAT1L, VAV3, VCAN, VCF1, VDAC1, VDAC2, VDAC3, VEGFC, VEZT, VLDLR, VMP1, VNN1, VPREB3, VSTM1, VWA1, WBP1L, WBP4, WDFY4, WDR1, WDR11, WDR54, WDR91, WFDC1, WSB2, XPNPEP1, XPOT, XPR1, XRCC3, YAP1, YBX3, YPEL3, YWHAH, ZAP70, ZBP1, ZDHHC18, ZDHHC6, ZFAND2A, ZFAND5, ZFYVE21, ZFYVE27, ZNF217, ZNF365, ZNF516, ZNF532, ZNF579, ZNF618, ZNF667, ZNF7, ZNF76, ZPR1, ZSWIM4
Column: Table_1.xlsx-SF_vs_ISF_10_d-Symbol
Caption: cultures at 6 days (Figure 3C). An entire list of DEGs is available at **Supplementary Table 1**  Click here for additional data file

Genes (28): ALDH2, CEBPE, CREB3L2, CSF1, EEF1A2, EIF4E, ELL2, FOXO3, GABARAP, GATA1, LARP1, LGALS1, LPL, MAFB, MFN2, NFE2L1, NFE2L2, PHF12, PIK3R1, PPARG, RUVBL1, SCAP, SIRT2, STAT3, TG, TREM2, TSC2, TSC22D3
Column: Table_5.xlsx-0-48_hours_ISF-Upstream_Regulator
Caption: (p <0.05 and a Z-score ≥2) in ISF and 35 in SF (Figure 7A, **Supplementary Table 5**)  Click here for additional data file

Genes (8): IL1B, MAFB, MAPK3, NCOA2, NFKB2, RELA, TGFA, TREM2
Column: Table_5.xlsx-48-96_hours_ISF-Upstream_Regulator
Caption: (p <0.05 and a Z-score ≥2) in ISF and 35 in SF (Figure 7A, **Supplementary Table 5**)  Click here for additional data file

Genes (6): CDKN1A, CDKN2A, CKAP2L, FOXM1, MEF2D, MYBL2
Column: Table_5.xlsx-6-10_days_ISF-Upstream_Regulator
Caption: (p <0.05 and a Z-score ≥2) in ISF and 35 in SF (Figure 7A, **Supplementary Table 5**)  Click here for additional data file

Paper: PMC8692379 (part 3 of 4)
